Paper: PMC7808865
Gene lists read by software from the paper's tables and supplementary files (Rummagene). Names were converted to human gene symbols, whatever the organism studied; row order is not kept.

Column: gi-2020-18-4-e39.nxml--Gene
Caption: the genes in second place (with 2 points each) were PTGER3, MTNR1A, and GRM2 (**Table 1**)  CFG ranking of top the 10 hub genes of ADPTGER3C3AR1NPYADCY2CXCL12CCR5MTNR1ACNR2GRM2CXCL8
Genes (10): ADCY2 C3AR1 CCR5 CNR2 CXCL12 CXCL8 GRM2 MTNR1A NPY PTGER3
